Gene lists read by software from the paper's tables and supplementary files (Rummagene). Names were converted to human gene symbols, whatever the organism studied; row order is not kept.

Genes (1180): A1CF, AAMP, AARS1, ABCA1, ABCA10, ABCA12, ABCA13, ABCA9, ABCC3, ABCC5, ABCD2, ABI1, ABO, ACAP2, ACSM2A, ACTG1, ACTN2, ADAM10, ADAM15, ADAM18, ADAM9, ADAMTS12, ADAMTS20, ADAMTSL4, ADGRA3, ADGRB3, ADGRF3, ADGRG7, ADNP, AFG2A, AFM, AGAP9, AHNAK, AHNAK2, AIDA, AIP, AKAP13, AKAP9, AKR1C4, AKT1, ALDH16A1, ALS2, AMBRA1, ANKFN1, ANKHD1, ANKHD1-EIF4EBP3, ANKK1, ANKRD12, ANKRD18B, ANKRD28, ANKRD36, ANKRD6, ANLN, ANO1, ANO5, ANPEP, AP3B1, AP4B1, APAF1, APPL1, AQR, ARFGEF1, ARHGAP24, ARHGAP31, ARHGAP40, ARHGAP45, ARHGEF18, ARHGEF33, ARNT, ASIC4, ASNS, ATF2, ATIC, ATP11B, ATP2C1, ATP5F1C, ATP5PB, ATP6V1D, ATR, ATRX, ATXN7, AUH, AUTS2, B3GNT7, BAHD1, BAZ2B, BBX, BCL9L, BCR, BDKRB2, BIRC6, BLTP1, BLTP3B, BNC2, BOD1L1, BOP1, BPTF, BRCA1, BTBD16, C14orf93, C16orf89, C18orf63, C1S, C2, C8A, C9orf57, CA10, CABIN1, CABLES2, CACNA1G, CACNA1H, CACNA1S, CACNB2, CAMP, CAMTA1, CASP8, CAVIN2, CBX4, CCDC181, CCDC183, CCDC191, CCDC40, CCDC62, CCDC66, CCDC87, CCDC90B, CCDC9B, CCNL2, CCNT2, CCSER2, CCZ1B, CD1E, CD58, CDC42BPA, CDHR5, CDK11A, CDK5RAP2, CDKL5, CDON, CDSN, CELF1, CELF5, CELSR3, CENPN, CEP120, CEP170B, CEP192, CEP295, CEP350, CEP70, CEP78, CFAP20DC, CFAP57, CHD1, CHD3, CHD7, CHKB, CHL1, CHRM2, CHRM3, CHRNG, CIMAP2, CLASP1, CLDN18, CLEC16A, CLEC4F, CLK1, CLPB, CLPTM1L, CLPX, CMSS1, CMTR2, CNOT6, CNTN4, CNTNAP4, CNTNAP5, CNTROB, COG2, COG5, COL15A1, COL17A1, COL27A1, COL3A1, COL4A1, COL5A1, COL5A2, COL6A2, COL6A6, COLEC11, COMMD3, COMMD3-BMI1, COPA, COPG2, COPS5, CORIN, CPAP, CPB1, CPNE2, CPOX, CPS1, CPSF1, CPSF3, CPT1A, CPTP, CR1L, CRACR2A, CSE1L, CSMD1, CSN3, CSPG4, CSPG5, CSTF2T, CTAGE8, CTDSPL, CTH, CTNNA3, CTR9, CTTN, CUBN, CUL2, CUX2, CWC27, CYB5R5, CYBB, CYP26A1, CYP2B6, CYP4B1, CYP8B1, CYTH1, D2HGDH, DAB2IP, DAW1, DCAF1, DCAF13, DCBLD1, DCDC2C, DCHS1, DCK, DCLK1, DCTN1, DCUN1D1, DDI2, DDX10, DDX50, DDX51, DENND10, DENND6A, DEPDC1, DEPDC7, DGKG, DHX16, DHX29, DHX36, DHX38, DIDO1, DIXDC1, DKK1, DKKL1, DLC1, DLG5, DLGAP3, DLGAP5, DNAH1, DNAH2, DNAH6, DNAH8, DNAI4, DNAJA4, DNAJC1, DNAJC11, DNAJC18, DOCK8, DOCK9, DPP7, DPY19L2, DPYD, DRC7, DROSHA, DSC3, DST, DTD1, DTX3, DUS2, DUSP21, DVL2, DXO, DYNC2H1, DYNC2I1, DZIP1L, ECD, EEA1, EEF2KMT, EFCAB3, EIF2AK1, EIF3G, EIF4A1, EIF4G1, ELAPOR1, ELAVL3, ELMO1, EML3, EML6, EPB41L4A, EPC2, EPHA4, EPPK1, EPRS1, ERAL1, ERP44, ESF1, ESPL1, ETV4, EXOSC3, EXPH5, F12, FAM13C, FAM167B, FAM186B, FANCE, FANCM, FAT1, FAT3, FBN1, FBN2, FBN3, FBXL3, FBXO15, FBXO30, FERMT2, FGFR2, FILIP1L, FLACC1, FLI1, FMN1, FMNL1, FMO2, FNDC3B, FNIP2, FOXA3, FOXJ2, FOXP1, FPGT-TNNI3K, FRMD6, FSIP1, FSIP2, FUT8, GABBR1, GABPB1, GABRB1, GABRB2, GABRB3, GAL3ST3, GANAB, GARIN4, GATAD2B, GBA1, GDI1, GFM2, GFOD2, GGPS1, GIMAP8, GLI2, GLS2, GNAQ, GNAT3, GORASP1, GOT1L1, GP6, GPD1L, GPI, GPR107, GPR137B, GPR179, GPR18, GRAMD1B, GRAMD4, GRIA3, GRID2, GRIN2B, GRINA, GRIP1, GRM6, GSAP, GSG1L, GTF2H1, GTF2IRD1, GTF2IRD2B, GTPBP4, GZMA, H2AC25, H2AZ2, H2BC15, H4C6, HACD3, HAPSTR1, HCFC1, HCK, HCST, HEATR5A, HEATR5B, HEATR9, HECTD1, HECTD4, HENMT1, HERC1, HFM1, HIPK1, HIVEP1, HLCS, HMCN1, HOXC10, HOXC8, HPDL, HPGD, HSDL2, HSF2, HSPA14, HSPG2, HYOU1, IARS2, ICE1, IFI16, IFT56, IGFLR1, IGSF3, IGSF9, IK, IKBKE, IL10RA, IL1RAPL1, IL32, IL36R, IL40, IMPDH1, INPP5B, INPP5J, INSR, INTS14, INTS3, INVS, IQCJ-SCHIP1, IQSEC3, IQUB, IRF7, IRS4, ISLR, IST1, ITCH, ITGA10, ITGA7, ITGA8, ITGB3BP, ITIH6, ITPR1, ITPR2, JAKMIP2, JARID2, JMJD1C, JPH1, JTB, KALRN, KANK2, KAT6A, KCNA1, KCNAB2, KCND1, KCNH7, KCNQ3, KDM3A, KDM5A, KDM6B, KERA, KHSRP, KIAA0825, KIAA1217, KIF13B, KIF18B, KIF1A, KIF1C, KIF20B, KIF21A, KIF24, KIF2B, KIF3A, KIF5B, KIF6, KIN, KLHDC10, KLHL31, KMT2C, KRT13, KRT16, KRT32, KRT74, KRTAP10-7, L2HGDH, LAMA1, LAMA3, LAMA5, LAPTM4B, LARP4, LCN10, LCOR, LEO1, LETMD1, LGALS4, LGR4, LIMK1, LMCD1, LNPK, LOXL2, LRIG3, LRP1B, LRP8, LRRC23, LRRC41, LRRC56, LRRC7, LRRC9, LRRN3, LRRN4, LRRTM1, LRRTM3, LRRTM4, LTB4R, LTBP1, LTO1, LYST, MACF1, MAGEC3, MAGI1, MAN2B1, MAN2C1, MAP2K7, MAP4K1, MAP9, MAPK4, MARCO, MATCAP1, MATN2, MATN3, MAU2, MBTPS2, MCCC2, MCF2L2, MCM3AP, MDGA1, MDM4, ME1, ME3, MED13, MED13L, MED23, MELTF, MEX3A, MFN1, MFSD1, MGAM, MINDY4, MITF, MKI67, MLIP, MLXIPL, MMEL1, MND1, MNDA, MOCOS, MORC1, MPHOSPH9, MPPED2, MPV17L2, MRC1, MRPL46, MRPS30, MRPS5, MTERF3, MTFMT, MTMR4, MTMR6, MTPAP, MTUS1, MUC16, MUC17, MUC19, MUC21, MUC6, MVB12A, MVP, MYB, MYCBP2, MYF5, MYH1, MYH4, MYH8, MYLK3, MYO10, MYO15A, MYO1D, MYOM2, MYPN, N4BP1, N4BP2, N4BP3, NAAA, NAT10, NBAS, NBEA, NBN, NBPF9, NCKAP5, NCOA6, NCSTN, NDRG3, NDST4, NDUFA13, NEB, NEDD4, NEFH, NEK3, NEK7, NELL1, NEMF, NEU4, NFAT5, NFATC4, NFRKB, NHLRC1, NHSL1, NIPSNAP2, NKX3-1, NLE1, NLN, NLRP3, NME8, NOL8, NOP58, NOTUM, NPNT, NR0B1, NSD3, NSRP1, NT5DC1, NUCB2, NUDCD1, NUDT1, NUFIP2, NUP85, NUSAP1, NVL, NXPH4, ODR4, OGDHL, OR13C9, OR51A4, OR51G1, OR52R1, OR5D16, OR5H14, OR6F1, OR8D2, OR9G4, OSBPL5, OTUD4, PAM, PAN2, PARP1, PARP8, PATJ, PAXBP1, PBRM1, PCBP4, PCDH17, PCDHA1, PCDHA2, PCDHA3, PCDHA4, PCDHA5, PCDHA6, PCDHA7, PCDHA8, PCDHA9, PCED1B, PCLO, PCNX2, PDE1A, PDE4A, PDE4D, PDE5A, PDE6G, PDE8A, PDLIM7, PDS5B, PDZRN3, PELI1, PER1, PER2, PFKFB3, PFKM, PFKP, PFN3, PGC, PHF11, PHF8, PHGDH, PHYHD1, PHYHIPL, PIGA, PIGB, PIGN, PIGY, PIM3, PITX2, PIWIL1, PKD1L1, PKDREJ, PKHD1, PKHD1L1, PKP1, PLA2G4E, PLA2R1, PLCD1, PLEKHF2, PLEKHG1, PLEKHG2, PLPPR3, PLXNB1, PML, PNISR, PNMA8B, PNPLA7, POFUT4, POGLUT2, POGZ, POLA1, POLD4, POLR2A, POLR3A, POP1, POSTN, POT1, PPARG, PPIP5K2, PPP1R10, PPP1R12A, PPP1R12B, PPP1R12C, PPP1R13B, PPP1R16A, PPP1R26, PPP1R36, PPP2CB, PPP3CB, PPP4R4, PPWD1, PRAMEF14, PRAMEF19, PRAMEF5, PRDM16, PRDX1, PRF1, PRKACG, PRKAG1, PRKCA, PRKDC, PRKG1, PRMT1, PRMT3, PRMT6, PROM1, PRPF19, PRPF4, PRPF40B, PRPF8, PRR15, PRR5, PRSS55, PSD, PSD3, PSORS1C1, PSTPIP2, PTBP1, PTGES3, PTGS2, PTK2, PTK7, PTPN13, PTPRD, PTPRN2, PTPRT, PTPRU, PTPRZ1, PTX4, PWP1, PYGL, PZP, QSOX1, RAB34, RAB3D, RACGAP1, RAD54L2, RAI1, RASGRP1, RAVER2, RBBP5, RBFOX2, RBL1, RBM27, RC3H1, RELL2, RERG, REV3L, RFX7, RGS1, RGS10, RGS3, RHBDL3, RHD, RHOD, RIC8B, RIMS1, RLN1, RNF139, RNF17, RNF215, ROBO2, RORB, RP1, RP1L1, RPE65, RPL21, RPL35A, RPL36A, RPL36A-HNRNPH2, RPL7L1, RPS6KA4, RRP15, RRP7A, RS1, RSPO1, RSRC2, RTBDN, RTKN, RUFY1, RYR2, SALL2, SALL3, SAP130, SART3, SASH1, SASS6, SCAF8, SCAI, SCAND3, SCHIP1, SCIMP, SCML2, SCN10A, SCN1A, SCN3A, SCN4A, SCN7A, SCN9A, SCNN1B, SCRN2, SDCCAG8, SEC24C, SEC61B, SEMA3B, SEMA3D, SEMA3E, SEMA3G, SEMA6A, SENP6, SESN3, SETBP1, SETD2, SETD5, SETDB1, SF3A2, SFTPB, SGSM3, SH2B3, SH2D4A, SH3BGR, SH3GLB1, SH3KBP1, SHC1, SHPRH, SIGLEC1, SIN3B, SIPA1L1, SIPA1L2, SIX5, SKIC3, SLC12A6, SLC16A6, SLC23A3, SLC24A3, SLC25A2, SLC25A21, SLC25A24, SLC25A47, SLC26A6, SLC27A1, SLC2A4, SLC30A1, SLC30A2, SLC38A11, SLC3A1, SLC47A2, SLC4A11, SLC4A8, SLC4A9, SLC6A2, SLC9A3, SLC9A4, SLC9A9, SLC9B2, SLCO1B3, SLK, SMAD1, SMARCC2, SMC1B, SNTN, SOCS3, SORBS1, SOS1, SOS2, SOX30, SP100, SP110, SP4, SPAG17, SPAG9, SPATA13, SPATA22, SPATA2L, SPATA7, SPEM2, SPINK2, SPINT1, SPMIP6, SPNS2, SPON1, SPRY2, SPTA1, SRCAP, SRD5A3, SREK1, SRGAP1, SRGAP2, SRL, SRSF9, SSR1, SSTR5, ST6GALNAC6, STAB1, STAG1, STARD10, STARD8, STAT1, STAT3, STAU2, STK39, STOX1, STRN, STT3A, STX7, STYK1, SULF2, SUPT16H, SVEP1, SVIP, SYCE2, SYNE1, SYNE2, SYNPO2, SYT3, SYT9, TACC2, TACO1, TACR3, TAF10, TANC2, TARS3, TAS1R3, TBC1D22A, TBC1D22B, TBC1D23, TBC1D30, TBCCD1, TBCE, TBX18, TCERG1, TCHH, TCP11L2, TDP1, TEAD4, TECTA, TENM1, TENM4, TET1, TEX13A, TFR2, TG, TGFBRAP1, THBS2, TIAM2, TINF2, TKT, TLL2, TM2D1, TM4SF1, TMC1, TMC8, TMEM106C, TMEM132E, TMEM169, TMEM183A, TMEM205, TMEM219, TMEM39A, TMPRSS15, TMPRSS6, TMPRSS7, TMTC3, TNFRSF13B, TNFSF13, TNFSF14, TNNI3K, TNRC18, TNRC6C, TOGARAM1, TOP2B, TP53, TPM2, TPRG1, TPTE2, TRAF3IP2, TRAF5, TRAPPC6B, TRAPPC8, TRIM2, TRIM35, TRIM36, TRIM66, TRIM67, TRIM77, TRPA1, TRPM1, TRPM7, TRPS1, TRRAP, TSHB, TSHZ3, TTC6, TTK, TTLL5, TTN, TUBD1, TUT7, TXK, TXNDC9, TXNRD1, TYW1, UBB, UBE2K, UBE2Q1, UCHL1, UGGT2, UGT2B28, UHRF2, ULBP1, ULK3, UNC80, UPF2, URB1, USP13, USP20, USP4, USP48, UTP25, UTP4, UVSSA, VAMP2, VEGFC, VIPR2, VLDLR, VPS11, VPS13A, VPS13B, VPS13C, VPS13D, VPS29, VPS35, VPS50, VRK1, VSTM1, VWDE, WAC, WASHC4, WASL, WDFY3, WDR11, WDR24, WDR26, WDR7, WDR81, WDR87, WDR90, WEE2, WHAMM, WHR1, WNK1, WNT11, WNT3A, WRN, XIRP2, XPO7, YARS1, YEATS2, YIPF6, YTHDF2, ZBTB25, ZC3H12A, ZC3H14, ZC3H3, ZC3H7A, ZDBF2, ZFAND1, ZFAND4, ZFHX2, ZFP2, ZFPM2, ZFR, ZFYVE16, ZFYVE9, ZIC4, ZNF107, ZNF155, ZNF160, ZNF195, ZNF207, ZNF214, ZNF217, ZNF311, ZNF319, ZNF335, ZNF354A, ZNF358, ZNF407, ZNF501, ZNF512B, ZNF544, ZNF560, ZNF561, ZNF613, ZNF676, ZNF681, ZNF710, ZNF717, ZNF724, ZNF726, ZNF76, ZNF780B, ZNF789, ZNF790, ZNF80, ZNF831, ZNF835, ZNF836, ZNF92, ZSCAN32, ZSWIM4, ZW10, ZXDB, ZYG11A, ZYG11B, ZYX, ZZEF1
Column: 41467_2022_29655_MOESM5_ESM.xlsx-M-R5-Unnamed_47
Caption: of AKT1 results in a more dramatic reversion of resistance in M-R cells (Fig. **3**)  Supplementary Dataset 3

Genes (1240): AAMP, ABCA1, ABCA10, ABCA12, ACAD10, ACAN, ACAP2, ACBD5, ACO1, ACSM2A, ACTN2, ACTR1B, ADAMDEC1, ADAMTS1, ADAMTS16, ADAMTS20, ADAMTSL4, ADCY5, ADD1, ADGRA2, ADGRA3, ADGRB3, ADGRD1, ADGRE5, ADGRF3, ADGRG4, ADIPOR2, ADORA2B, AFG2A, AGBL1, AGMO, AHNAK, AHNAK2, AIDA, AIP, AKAP8, AKAP9, AKR1C4, AKT1, ALDH16A1, ALDH3B2, ALDH4A1, ALDOC, ALG13, ALKBH1, ALMS1, ALOX12, ALS2, ALS2CL, ANGEL2, ANKFN1, ANKHD1, ANKHD1-EIF4EBP3, ANKRD12, ANKRD17, ANKRD18B, ANKRD36, ANKRD55, ANKRD6, ANLN, ANO1, ANO5, ANPEP, ANXA7, AOPEP, AP1AR, AP2A2, AP3B1, AP4B1, APAF1, APOB, APPL1, ARFGAP1, ARFGEF1, ARHGAP24, ARHGAP45, ARHGEF18, ARID2, ARMH1, ARMH3, AS3MT, ASIC3, ASNS, ASZ1, ATF2, ATF6, ATG4A, ATIC, ATOSA, ATP11B, ATP4B, ATXN7, ATXN7L1, BAZ2A, BAZ2B, BBS1, BCAS3, BCL9L, BCR, BDP1, BIRC6, BLTP1, BNC2, BOD1L1, BOLL, BPTF, BRAP, BRME1, BSG, BTBD7, C10orf88, C11orf42, C12orf42, C16orf89, C17orf78, C2CD2L, C5AR1, CACNA1G, CACNB2, CAMSAP1, CAMTA1, CANX, CARD6, CARF, CARS2, CBX8, CC2D1B, CCDC125, CCDC14, CCDC181, CCDC191, CCDC32, CCDC40, CCDC60, CCDC62, CCDC66, CCDC78, CCDC87, CCDC90B, CCDC9B, CCND2, CCSER2, CCZ1B, CDC42BPA, CDCA3, CDH17, CDH18, CDK11A, CDK5RAP2, CDKL5, CDON, CEBPZ, CEP170, CEP170B, CEP192, CEP290, CEP295, CEP350, CEP70, CEP78, CES5A, CFAP418, CFAP54, CFAP57, CHD4, CHD7, CHI3L1, CHKB, CHL1, CHM, CHMP1A, CHRM2, CHRM3, CHST9, CIMAP2, CLDN14, CLDN18, CLEC16A, CLEC1A, CLEC4G, CLK1, CLK4, CLPB, CLSTN1, CLUH, CMSS1, CMTR2, CMYA5, CNGB3, CNKSR3, CNNM2, CNOT6L, CNOT9, CNTN1, CNTN4, CNTNAP3B, CNTNAP4, COG2, COL14A1, COL15A1, COL17A1, COL3A1, COL4A1, COL6A6, COMMD3, COMMD3-BMI1, COPG2, CORIN, CORO7, CORO7-PAM16, CPAP, CPB1, CPN1, CPNE2, CPOX, CPSF1, CPSF6, CPT1A, CRACDL, CRACR2A, CRAT, CREBBP, CRELD1, CRH, CRYBG1, CSMD1, CSN3, CSPG4, CSPG5, CSTF2T, CTAGE8, CTBP2, CTDP1, CTDSPL, CTH, CTNNA3, CTSC, CUX2, CWC27, CXCL9, CXCR5, CYB5R3, CYB5R5, CYBB, CYP26A1, CYP2B6, CYP2F1, CYP3A7, CYP4B1, CYP4V2, CYP7A1, CYTH1, DAB2IP, DAGLA, DAP3, DAW1, DBT, DCAF1, DCAF13, DCAF8L1, DCBLD1, DCDC2C, DCK, DCTN1, DCUN1D1, DCUN1D4, DDX10, DDX50, DDX51, DENND10, DEPDC1, DGCR8, DGKB, DGKG, DHX16, DHX29, DHX36, DHX38, DIDO1, DIP2C, DISP1, DIXDC1, DKK1, DKKL1, DLGAP5, DNAH1, DNAH14, DNAH17, DNAH2, DNAH6, DNAH7, DNAH8, DNAI1, DNAJA4, DNAJC1, DNAJC18, DNM1L, DOCK2, DOCK6, DOCK8, DPP10, DPP7, DPY19L4, DPYD, DRC7, DROSHA, DSC3, DST, DTD1, DTX3, DUSP1, DYNC2H1, DYNC2I1, DYRK2, DZIP1L, EEA1, EEF1G, EFEMP2, EGFR, EID2, EIF2A, EIF2AK1, EIF4A1, EIF4A3, EIF4G1, EIF4G3, ELAPOR1, ELAVL3, ELFN2, ELMO1, ELP1, EMG1, ENTPD2, EP300, EPB41L4A, EPHA4, EPPK1, EPRS1, ERC1, ERICH3, ERP44, ESCO1, ESRRA, ETS1, EXOSC3, EXPH5, EXTL2, F12, FAM13A, FAM13C, FAM151B, FAM161B, FAM167B, FAM186B, FAM50B, FANCE, FAT3, FAT4, FBN1, FBN2, FBXL3, FBXO32, FBXO9, FES, FGF11, FGFR2, FH, FHDC1, FILIP1L, FIRRM, FLACC1, FLG, FLT4, FMN1, FNDC3A, FNDC3B, FOCAD, FOXA3, FOXE1, FOXK1, FOXK2, FOXP1, FPGT-TNNI3K, FRAS1, FRK, FRMD6, FRMPD3, FSIP1, FUS, FXR1, FYB2, GABPB1, GABRB1, GABRB2, GABRB3, GABRP, GADD45G, GAL3ST3, GALNT13, GALR2, GAPVD1, GAREM2, GARIN4, GATAD2B, GBA1, GDF11, GDI1, GFRAL, GGPS1, GLS2, GLYATL2, GMCL1, GMEB1, GNAT3, GNRHR, GOLGA4, GOLGA6B, GOLPH3L, GORASP1, GPI, GPR107, GPR18, GPR63, GRAMD4, GREB1, GREB1L, GRIN2B, GRM6, GSAP, GSDMA, GSDMB, GSPT2, GTF2IRD1, GTPBP4, GUCY2D, GZMA, H2AZ2, H2BC15, HACD3, HAPSTR1, HAS2, HCN3, HCST, HDAC6, HDAC7, HEATR5A, HEATR5B, HEATR9, HECTD1, HECTD4, HENMT1, HEPACAM, HEPACAM2, HERC1, HHLA1, HIP1R, HIPK1, HK3, HMCN1, HMGB3, HOXA1, HOXA3, HOXC10, HOXC8, HPDL, HSDL1, HSDL2, HSF4, HSPB9, HTR1A, IARS2, IBTK, ICA1, IFRD2, IFT74, IFT80, IGFLR1, IGSF9, IL17RB, IL17RD, IL1RAPL1, IL31RA, IL32, IL36R, IL40, IMPDH1, INHBA, INPP4B, INPP5B, INSR, INTS14, IQGAP3, IQUB, IREB2, ISLR, ITGA4, ITGAM, ITGB3BP, ITIH6, ITPR1, ITPR2, ITPR3, ITSN1, JAKMIP2, JARID2, JPH1, JTB, KALRN, KANK2, KAT2A, KAT6A, KCND1, KCNN2, KCTD19, KDM3A, KDM5A, KDM6B, KDM7A, KHDC4, KHSRP, KIAA1191, KIAA1217, KIAA1614, KIF13B, KIF18B, KIF1A, KIF1B, KIF21A, KIF24, KIF27, KIF6, KIR3DL2, KLHDC8A, KLHL13, KLHL31, KMT2C, KRT13, KRT16, KRT26, KRT32, KRT74, KRTAP5-4, KRTAP5-5, LAMA1, LAMA2, LAMA5, LARGE2, LARP4, LCA5, LCN8, LGALS4, LGR4, LGR6, LIG3, LIMK1, LLGL2, LMCD1, LMOD3, LNPK, LRP12, LRRC24, LRRC39, LRRC41, LRRC8A, LRRN4, LRRTM3, LTAP1, LTB4R, LTBP1, LYST, LZTS1, LZTS2, M6PR, MADD, MAEL, MAGEC1, MAGI1, MAGI2, MAGI3, MAN2B1, MAN2C1, MAP3K1, MAP3K12, MAP4K1, MAPK4, MAPK7, MAPKBP1, MARCHF6, MARCO, MAST2, MATCAP1, MATN3, MAU2, MCCC2, MCF2L2, MCM3AP, MDH1B, MDM4, ME1, ME3, MED12, MED12L, MED13, MED13L, MEGF10, MEIS1, MEIS2, MELTF, MEP1A, METTL15, METTL16, MEX3A, MFSD1, MGAM, MICAL3, MITF, MKI67, MLEC, MLX, MND1, MNDA, MOG, MPHOSPH9, MRAS, MRC1, MROH2B, MRPL13, MRPL46, MRPL9, MRPS5, MSC, MSI2, MST1, MTA2, MTERF3, MTMR4, MTMR6, MTUS1, MUC12, MUC17, MUC19, MUC21, MUC4, MUC5B, MUC6, MUSK, MVB12A, MVP, MXRA5, MYADM, MYD88, MYH1, MYH2, MYH4, MYH7, MYH7B, MYH8, MYLK2, MYLK3, MYO15A, MYOM2, N4BP3, NAA30, NALCN, NANOG, NASP, NAT10, NCAM2, NCBP3, NCKAP1, NCKAP5, NCOA6, NCOR2, NDN, NDRG3, NDST4, NDUFA13, NDUFS2, NEB, NECAB1, NEDD4, NEDD4L, NEK3, NEK7, NEK9, NELL1, NEMF, NEXN, NFATC4, NFRKB, NHSL1, NIBAN3, NIN, NLE1, NLRC5, NLRP3, NME8, NNT, NOSTRIN, NPNT, NRCAM, NSRP1, NT5DC1, NT5E, NTAN1, NUDCD1, NUDT1, NUDT15, NUFIP2, NUP205, NUP214, NUP85, NUP98, NUPR1, NVL, NWD1, OR2L5, OR2M4, OR4C11, OR51A2, OR51A4, OR51G1, OR5D16, OR5P2, OR9G4, OSBPL2, OSBPL5, OSGEP, PALM2AKAP2, PAM, PAN2, PARP1, PASK, PATJ, PCDH17, PCDHA10, PCDHGA1, PCDHGA5, PCLO, PCM1, PCNX2, PCSK9, PDCD10, PDCL3, PDE1A, PDE3A, PDGFRB, PDLIM5, PDLIM7, PDS5B, PDXDC1, PEAK1, PER1, PER2, PFKFB3, PFKM, PFN3, PGF, PHF11, PHF8, PHGDH, PHTF2, PHYHD1, PHYHIPL, PIAS1, PIGQ, PIGR, PIGX, PIM3, PIP5K1A, PIWIL1, PKHD1, PKHD1L1, PKP1, PLA1A, PLA2R1, PLCD1, PLD1, PLD2, PLEC, PLEKHA7, PLEKHF2, PLEKHG1, PLEKHG2, PLEKHH3, PLXNB1, PNISR, PNMA8B, PNPLA7, POGZ, POLA1, POLE, POLN, POLR3A, POP1, POSTN, PPARG, PPP1R13B, PPP1R16A, PPP1R26, PPP2CB, PPP3CB, PPP4R4, PRAMEF1, PRAMEF19, PRDM10, PRDM15, PRDM16, PRELID3B, PREX2, PRF1, PRG4, PRKACG, PRKAG1, PRKCA, PRKG1, PRKG2, PRMT1, PROM1, PROSER1, PROX1, PRPF19, PRPF40A, PRPS1L1, PRR15, PRR5, PSD3, PSTPIP2, PTBP1, PTGER3, PTGES3, PTGS2, PTK2, PTK7, PTPN12, PTPRD, PTPRG, PTPRK, PTPRN2, PTPRR, PTPRT, PTPRU, PTX4, QSOX1, RAB22A, RABEPK, RAD21, RAD54L2, RAI1, RANGRF, RAPGEF2, RBBP5, RBBP8, RBL1, RBM27, RC3H1, RELL2, RERG, REV3L, RFX7, RFXANK, RGPD3, RGS3, RHBDF1, RHD, RHOD, RLN1, RNF103, RNF103-CHMP3, RNF139, RNF17, RNF212, RNF213, ROS1, RPAP3, RPL14, RPL21, RPL36A, RPL36A-HNRNPH2, RPL7L1, RPS6, RPS6KA5, RRAS2, RRP15, RRP7A, RS1, RSBN1L, RSF1, RSPO1, RSRC2, RTBDN, RTEL1, RTKN, RTL1, RYR1, RYR2, SALL2, SAP130, SCAF1, SCAF8, SCAP, SCLT1, SCMH1, SCN4A, SCN7A, SDK1, SDK2, SEC23IP, SEMA3A, SEMA3D, SEMA6A, SEMG2, SENP1, SEPTIN7, SERPINI2, SESN3, SETBP1, SETD5, SETDB1, SF3A2, SF3B1, SFTPB, SFXN1, SGCZ, SGIP1, SGSM3, SH2B3, SH2D4A, SH3GLB1, SH3GLB2, SHF, SHOC1, SI, SIGLEC1, SIN3B, SIPA1L1, SIPA1L2, SLAMF8, SLC12A5, SLC12A6, SLC15A5, SLC17A1, SLC23A3, SLC24A3, SLC25A2, SLC25A21, SLC25A24, SLC25A35, SLC25A38, SLC25A47, SLC27A1, SLC27A3, SLC2A12, SLC30A1, SLC38A11, SLC39A4, SLC47A2, SLC4A10, SLC4A11, SLC4A8, SLC6A2, SLC7A2, SLC9A3, SLC9A9, SLC9B2, SLC9C1, SLCO1B3, SLCO3A1, SLCO4C1, SLFN11, SLK, SMAD1, SMARCA2, SMARCC2, SMC3, SMCR8, SNAPC4, SNED1, SNTN, SOCS3, SORBS1, SORCS2, SORT1, SOS1, SP100, SP110, SPAG17, SPARCL1, SPATA13, SPATA22, SPATA2L, SPATA7, SPEF2, SPEM2, SPINT1, SPNS2, SPON1, SPRY2, SPSB4, SPTA1, SREK1, SRGAP1, SRGAP2, SRRM4, STARD10, STARD13, STARD3, STARD8, STAT1, STAT5A, STAU2, STK39, STOX1, STXBP1, SULF2, SULT1A2, SUPT16H, SUPT6H, SUSD1, SVEP1, SVIP, SYNE1, SYNE2, SYNPO2, SYT3, SYT9, SZT2, TAB1, TACC2, TACR3, TADA3, TAF1C, TAF2, TAF3, TAF6L, TANC2, TAOK1, TARBP1, TBC1D22B, TBC1D23, TBC1D30, TBL1XR1, TCERG1, TCF20, TCHH, TDP1, TEAD4, TENM1, TENM3, TENT5A, TES, TEX13A, TEX14, TFR2, TGFBRAP1, THSD7B, TIMELESS, TKT, TKTL1, TLE3, TLL2, TM2D1, TM4SF1, TMEM132E, TMEM168, TMEM169, TMEM219, TMEM222, TMEM236, TMEM39A, TMEM61, TMEM64, TMIGD2, TMPRSS15, TMPRSS7, TMTC1, TMTC3, TNC, TNFRSF10C, TNFRSF11A, TNFRSF13B, TNKS2, TNNI3K, TNRC18, TNRC6B, TNRC6C, TNS1, TOGARAM1, TOGARAM2, TOMM70, TONSL, TOPAZ1, TOPBP1, TPRG1, TPTE, TPTE2, TRAF3IP2, TRAF5, TRAPPC6B, TRAPPC8, TRIM35, TRIM67, TRIM77, TRIOBP, TRMT13, TRMT9B, TRPA1, TRPC4, TRPM1, TRPM7, TRRAP, TSHB, TTC17, TTC28, TTC39A, TTK, TTLL4, TTN, TUBD1, TUT7, TWNK, TXK, TXNRD1, UBE2J2, UBE2K, UBE2Q1, UCHL1, UGGT2, UGT1A10, UGT1A3, UGT1A4, UGT1A5, UGT1A6, UGT1A7, UGT1A8, UGT1A9, UGT2B28, UHRF2, ULBP1, ULK3, UNC13D, UNC45A, UNC79, UNC80, UPF2, URB1, UROC1, USP13, USP16, USP20, USP48, UTP4, VCAN, VIPR2, VLDLR, VN1R2, VPS11, VPS13B, VPS13C, VPS13D, VPS29, VPS41, VPS50, VSTM1, VWA3A, VWCE, VWDE, WAC, WASHC4, WASL, WDFY4, WDR11, WDR26, WDR3, WDR33, WEE2, WHAMM, WNK1, WNT11, WRN, WSCD2, XIRP2, YARS1, YEATS2, YTHDC2, ZBTB25, ZBTB45, ZC3H12A, ZC3H3, ZC3H6, ZC3H7A, ZCWPW2, ZDBF2, ZFP2, ZFP57, ZFP91, ZFR, ZFYVE16, ZFYVE21, ZFYVE9, ZIC4, ZMIZ1, ZMYND8, ZNF107, ZNF155, ZNF169, ZNF174, ZNF207, ZNF214, ZNF239, ZNF3, ZNF311, ZNF354A, ZNF358, ZNF407, ZNF43, ZNF460, ZNF461, ZNF501, ZNF532, ZNF587, ZNF599, ZNF606, ZNF662, ZNF667, ZNF69, ZNF717, ZNF726, ZNF76, ZNF774, ZNF789, ZNF80, ZNF808, ZNF831, ZNF860, ZNF91, ZSWIM2, ZSWIM4, ZXDB, ZYG11A
Column: 41467_2022_29655_MOESM5_ESM.xlsx-M-R7-Unnamed_38
Caption: of AKT1 results in a more dramatic reversion of resistance in M-R cells (Fig. **3**)  Supplementary Dataset 3

Genes (1244): AAMP, ABCA1, ABCA10, ABCA12, ACAD10, ACAN, ACAP2, ACBD5, ACO1, ACSM2A, ACTN2, ACTR1B, ADAMDEC1, ADAMTS1, ADAMTS16, ADAMTS20, ADAMTSL4, ADCY5, ADD1, ADGRA2, ADGRA3, ADGRB3, ADGRD1, ADGRF3, ADGRG4, ADIPOR2, ADORA2B, AFG2A, AGBL1, AGMO, AHNAK, AHNAK2, AIDA, AIP, AKAP8, AKAP9, AKR1C4, AKT1, ALDH16A1, ALDH3B2, ALDH4A1, ALDOC, ALG13, ALKBH1, ALMS1, ALOX12, ALS2, ALS2CL, ANGEL2, ANKFN1, ANKHD1, ANKHD1-EIF4EBP3, ANKRD12, ANKRD17, ANKRD18B, ANKRD36, ANKRD55, ANKRD6, ANLN, ANO1, ANO5, ANPEP, ANXA7, AOPEP, AP1AR, AP2A2, AP3B1, AP4B1, APAF1, APOB, APPL1, ARFGAP1, ARFGEF1, ARHGAP24, ARHGAP45, ARHGEF18, ARID2, ARMH1, ARMH3, AS3MT, ASIC3, ASNS, ASZ1, ATF2, ATF6, ATG4A, ATIC, ATOSA, ATP11B, ATP4B, ATXN7, ATXN7L1, BAZ2A, BAZ2B, BBS1, BCAS3, BCL9L, BCR, BDP1, BIRC6, BLTP1, BNC2, BOD1L1, BOLL, BPTF, BRAP, BRME1, BSG, BTBD7, BTBD8, C10orf88, C11orf42, C12orf42, C16orf89, C17orf78, C1S, C2CD2L, C5AR1, CACNA1G, CACNB2, CAMSAP1, CAMTA1, CANX, CARD6, CARF, CARS2, CBX8, CC2D1B, CCDC125, CCDC14, CCDC181, CCDC191, CCDC32, CCDC40, CCDC60, CCDC62, CCDC66, CCDC78, CCDC87, CCDC90B, CCDC9B, CCND2, CCSER2, CCZ1B, CDC42BPA, CDCA3, CDH17, CDH18, CDK11A, CDK5RAP2, CDKL5, CDON, CEBPZ, CEP170, CEP170B, CEP192, CEP290, CEP295, CEP350, CEP70, CEP78, CES5A, CFAP418, CFAP54, CFAP57, CHD4, CHD7, CHI3L1, CHKB, CHL1, CHM, CHMP1A, CHRM2, CHRM3, CHST9, CIMAP2, CLDN14, CLDN18, CLEC16A, CLEC1A, CLEC4G, CLK1, CLK4, CLPB, CLSTN1, CLUH, CMSS1, CMTR2, CMYA5, CNGB3, CNKSR3, CNNM2, CNOT6L, CNOT9, CNTN1, CNTN4, CNTNAP3B, CNTNAP4, COG2, COL14A1, COL15A1, COL17A1, COL3A1, COL4A1, COL6A6, COMMD3, COMMD3-BMI1, COPG2, CORIN, CORO7, CORO7-PAM16, CPAP, CPB1, CPN1, CPNE2, CPOX, CPSF1, CPSF6, CPT1A, CRACDL, CRACR2A, CRAT, CREBBP, CRELD1, CRH, CSMD1, CSN3, CSPG4, CSPG5, CSTF2T, CTAGE8, CTBP2, CTDP1, CTDSPL, CTH, CTNNA3, CTSC, CUX2, CWC27, CXCL9, CXCR5, CYB5R3, CYB5R5, CYBB, CYP26A1, CYP2B6, CYP2F1, CYP3A7, CYP3A7-CYP3A51P, CYP4B1, CYP4V2, CYP7A1, CYTH1, DAB2IP, DAGLA, DAP3, DAW1, DBT, DCAF1, DCAF13, DCAF8L1, DCBLD1, DCDC2C, DCK, DCTN1, DCUN1D1, DCUN1D4, DDX10, DDX50, DDX51, DENND10, DEPDC1, DGCR8, DGKB, DGKG, DHX16, DHX29, DHX36, DHX38, DIDO1, DIP2C, DISP1, DIXDC1, DKK1, DKKL1, DLGAP5, DNAH1, DNAH14, DNAH17, DNAH2, DNAH6, DNAH7, DNAH8, DNAI1, DNAJA4, DNAJC1, DNAJC18, DNM1L, DOCK2, DOCK6, DOCK8, DPP10, DPP7, DPY19L4, DPYD, DRC7, DROSHA, DSC3, DST, DTD1, DTX3, DUSP1, DYNC2H1, DYNC2I1, DYRK2, DZIP1L, EEA1, EEF1G, EFEMP2, EGFR, EID2, EIF2A, EIF2AK1, EIF4A1, EIF4A3, EIF4G1, EIF4G3, ELAPOR1, ELAVL3, ELFN2, ELMO1, ELP1, EMG1, ENTPD2, EP300, EPB41L4A, EPHA4, EPPK1, EPRS1, ERC1, ERICH3, ERP44, ESCO1, ESRRA, ETS1, EXOSC3, EXPH5, EXTL2, F12, FAM13A, FAM13C, FAM151B, FAM161B, FAM167B, FAM186B, FAM50B, FANCE, FAT3, FAT4, FBN1, FBN2, FBXL3, FBXO32, FBXO9, FES, FGF11, FGFR2, FH, FHDC1, FILIP1L, FIRRM, FLACC1, FLG, FLT4, FMN1, FNDC3A, FNDC3B, FOCAD, FOXA3, FOXE1, FOXK1, FOXK2, FOXP1, FPGT-TNNI3K, FRAS1, FRK, FRMD6, FRMPD3, FSIP1, FUS, FXR1, FYB2, GABPB1, GABRB1, GABRB2, GABRB3, GABRP, GADD45G, GAL3ST3, GALNT13, GALR2, GAPVD1, GAREM2, GARIN4, GATAD2B, GBA1, GDF11, GDI1, GFRAL, GGPS1, GLS2, GLYATL2, GMCL1, GMEB1, GNAT3, GNRHR, GOLGA4, GOLGA6B, GOLPH3L, GORASP1, GPI, GPR107, GPR18, GPR63, GRAMD4, GREB1, GREB1L, GRIN2B, GRM6, GSAP, GSDMA, GSDMB, GSPT2, GTF2IRD1, GTPBP4, GUCY2D, GZMA, H2AZ2, H2BC15, HACD3, HAPSTR1, HAS2, HCN3, HCST, HDAC6, HDAC7, HEATR5A, HEATR5B, HEATR9, HECTD1, HECTD4, HENMT1, HEPACAM, HEPACAM2, HERC1, HHLA1, HIP1R, HIPK1, HK3, HMCN1, HMGB3, HOXA1, HOXA3, HOXC10, HOXC8, HPDL, HSDL1, HSDL2, HSF4, HSPB9, HTR1A, IARS2, IBTK, ICA1, IFRD2, IFT74, IFT80, IGFLR1, IGSF9, IL17RB, IL17RD, IL1RAPL1, IL31RA, IL32, IL36R, IL40, IMPDH1, INHBA, INPP4B, INPP5B, INSR, INTS14, IQGAP3, IQUB, IREB2, ISLR, ITGA4, ITGAM, ITGB3BP, ITIH6, ITPR1, ITPR2, ITPR3, ITSN1, JAKMIP2, JARID2, JPH1, JTB, KALRN, KANK2, KAT2A, KAT6A, KCND1, KCNN2, KCTD19, KDM3A, KDM5A, KDM6B, KDM7A, KHDC4, KHSRP, KIAA1191, KIAA1217, KIAA1614, KIF13B, KIF18B, KIF1A, KIF1B, KIF21A, KIF24, KIF27, KIF6, KIR2DL5A, KIR2DL5B, KIR3DL2, KLHDC8A, KLHL13, KLHL31, KMT2C, KRT13, KRT16, KRT26, KRT32, KRT74, KRTAP5-4, KRTAP5-5, LAMA1, LAMA2, LAMA5, LARGE2, LARP4, LCA5, LCN8, LCOR, LGALS4, LGR4, LGR6, LIG3, LIMK1, LLGL2, LMCD1, LMOD3, LNPK, LRP12, LRRC24, LRRC39, LRRC41, LRRC8A, LRRN4, LRRTM3, LTAP1, LTB4R, LTBP1, LYST, LZTS1, LZTS2, M6PR, MADD, MAEL, MAGEC1, MAGI1, MAGI2, MAGI3, MAN2B1, MAN2C1, MAP3K1, MAP3K12, MAP4K1, MAPK4, MAPK7, MAPKBP1, MARCO, MAST2, MATCAP1, MATN3, MAU2, MCCC2, MCF2L2, MCM3AP, MDH1B, MDM4, ME1, ME3, MED12, MED12L, MED13, MED13L, MEGF10, MEIS1, MEIS2, MELTF, MEP1A, METTL15, METTL16, MEX3A, MFSD1, MGAM, MICAL3, MITF, MKI67, MLEC, MLX, MND1, MNDA, MOG, MPHOSPH9, MRAS, MRC1, MROH2B, MRPL13, MRPL46, MRPL9, MRPS5, MSC, MSI2, MST1, MTA2, MTERF3, MTMR4, MTMR6, MTUS1, MUC12, MUC17, MUC19, MUC21, MUC4, MUC5B, MUC6, MUSK, MVB12A, MVP, MXRA5, MYADM, MYD88, MYH1, MYH2, MYH4, MYH7, MYH7B, MYH8, MYLK2, MYLK3, MYO15A, MYOM2, N4BP3, NAA30, NALCN, NANOG, NASP, NAT10, NCAM2, NCBP3, NCKAP1, NCKAP5, NCOA6, NCOR2, NDN, NDRG3, NDST4, NDUFA13, NDUFS2, NEB, NECAB1, NEDD4, NEDD4L, NEK3, NEK7, NEK9, NELL1, NEMF, NEXN, NFATC4, NFRKB, NHSL1, NIBAN3, NIN, NLE1, NLRC5, NLRP3, NME8, NNT, NOSTRIN, NPNT, NRCAM, NSRP1, NT5DC1, NT5E, NTAN1, NUDCD1, NUDT1, NUDT15, NUFIP2, NUP205, NUP214, NUP85, NUP98, NUPR1, NVL, NWD1, OR2L5, OR2M4, OR4C11, OR51A2, OR51A4, OR51G1, OR5D16, OR5P2, OR9G4, OSBPL2, OSBPL5, OSGEP, PALM2AKAP2, PAM, PAN2, PARP1, PASK, PATJ, PCDH17, PCDHA10, PCDHGA1, PCDHGA5, PCLO, PCM1, PCNX2, PCSK9, PDCD10, PDCL3, PDE1A, PDE3A, PDGFRB, PDLIM5, PDLIM7, PDS5B, PDXDC1, PEAK1, PER1, PER2, PFKFB3, PFKM, PFN3, PGF, PHF11, PHF8, PHGDH, PHTF2, PHYHD1, PHYHIPL, PIAS1, PIGQ, PIGR, PIGX, PIM3, PIP5K1A, PIWIL1, PKHD1, PKHD1L1, PKP1, PLA1A, PLA2R1, PLCD1, PLD1, PLD2, PLEC, PLEKHA7, PLEKHF2, PLEKHG1, PLEKHG2, PLEKHH3, PLPPR3, PLXNB1, PNISR, PNMA8B, PNPLA7, POGZ, POLA1, POLE, POLN, POLR3A, POP1, POSTN, PPARG, PPP1R13B, PPP1R16A, PPP1R26, PPP2CB, PPP3CB, PPP4R4, PRAMEF1, PRAMEF19, PRDM10, PRDM15, PRDM16, PRELID3B, PREX2, PRF1, PRG4, PRKACG, PRKAG1, PRKCA, PRKG1, PRKG2, PRMT1, PROM1, PROSER1, PROX1, PRPF19, PRPF40A, PRPS1L1, PRR15, PRR5, PSD3, PSTPIP2, PTBP1, PTGER3, PTGES3, PTGS2, PTK2, PTK7, PTPN12, PTPRD, PTPRG, PTPRK, PTPRN2, PTPRR, PTPRT, PTPRU, PTX4, QSOX1, RAB22A, RABEPK, RAD21, RAD54L2, RAI1, RANGRF, RAPGEF2, RBBP5, RBBP8, RBL1, RBM27, RC3H1, RELL2, RERG, REV3L, RFX7, RFXANK, RGPD3, RGS3, RHBDF1, RHD, RHOD, RLN1, RNF103, RNF103-CHMP3, RNF139, RNF17, RNF212, RNF213, ROS1, RPAP3, RPL14, RPL21, RPL36A, RPL36A-HNRNPH2, RPL7L1, RPS6, RPS6KA5, RRAS2, RRP15, RRP7A, RS1, RSBN1L, RSF1, RSPO1, RSRC2, RTBDN, RTEL1, RTKN, RTL1, RYR1, RYR2, SALL2, SAP130, SCAF1, SCAF8, SCAP, SCLT1, SCMH1, SCN4A, SCN7A, SDK1, SDK2, SEC23IP, SEMA3A, SEMA3D, SEMA6A, SEMG2, SENP1, SERPINI2, SESN3, SETBP1, SETD5, SETDB1, SF3A2, SF3B1, SFTPB, SFXN1, SGCZ, SGIP1, SGSM3, SH2B3, SH2D4A, SH3GLB1, SH3GLB2, SHF, SHOC1, SI, SIGLEC1, SIN3B, SIPA1L1, SIPA1L2, SLAMF8, SLC12A5, SLC12A6, SLC15A5, SLC17A1, SLC23A3, SLC24A3, SLC25A2, SLC25A21, SLC25A24, SLC25A35, SLC25A38, SLC25A47, SLC27A1, SLC27A3, SLC2A12, SLC30A1, SLC38A11, SLC39A4, SLC47A2, SLC4A10, SLC4A11, SLC4A8, SLC6A2, SLC7A2, SLC9A3, SLC9A9, SLC9B2, SLC9C1, SLCO1B3, SLCO3A1, SLCO4C1, SLFN11, SLK, SMAD1, SMARCA2, SMARCC2, SMC3, SMCR8, SNAPC4, SNED1, SNTN, SOCS3, SORBS1, SORCS2, SORT1, SOS1, SP100, SP110, SPAG17, SPARCL1, SPATA13, SPATA22, SPATA2L, SPATA7, SPEF2, SPEM2, SPINT1, SPNS2, SPON1, SPRY2, SPSB4, SPTA1, SREK1, SRGAP1, SRGAP2, SRRM4, STARD10, STARD13, STARD3, STARD8, STAT1, STAT5A, STAU2, STK39, STOX1, STXBP1, SULF2, SULT1A2, SUPT16H, SUPT6H, SUSD1, SVEP1, SVIP, SYNE1, SYNE2, SYNPO2, SYT3, SYT9, SZT2, TAB1, TACC2, TACR3, TADA3, TAF1C, TAF2, TAF3, TAF6L, TANC2, TAOK1, TARBP1, TBC1D22B, TBC1D23, TBC1D30, TBL1XR1, TCERG1, TCF20, TCHH, TDP1, TEAD4, TENM1, TENM3, TENT5A, TES, TEX13A, TEX14, TFR2, TGFBRAP1, THSD7B, TIAM2, TIMELESS, TKT, TKTL1, TLE3, TLL2, TM2D1, TM4SF1, TMEM132E, TMEM168, TMEM169, TMEM219, TMEM222, TMEM236, TMEM39A, TMEM61, TMEM64, TMIGD2, TMPRSS15, TMPRSS7, TMTC1, TMTC3, TNC, TNFRSF10C, TNFRSF11A, TNFRSF13B, TNKS2, TNNI3K, TNRC18, TNRC6B, TNRC6C, TNS1, TOGARAM1, TOGARAM2, TOMM70, TONSL, TOPAZ1, TOPBP1, TPRG1, TPTE, TPTE2, TRAF3IP2, TRAF5, TRAPPC6B, TRAPPC8, TRIM35, TRIM67, TRIM77, TRIOBP, TRMT13, TRMT9B, TRPA1, TRPC4, TRPM1, TRPM7, TRRAP, TSHB, TTC17, TTC28, TTC39A, TTK, TTLL4, TTN, TUBD1, TUT7, TXK, TXNRD1, UBE2J2, UBE2K, UBE2Q1, UCHL1, UGGT2, UGT1A10, UGT1A3, UGT1A4, UGT1A5, UGT1A6, UGT1A7, UGT1A8, UGT1A9, UGT2B28, UHRF2, ULBP1, ULK3, UNC13D, UNC45A, UNC79, UNC80, UPF2, URB1, UROC1, USP13, USP16, USP20, USP48, UTP4, VCAN, VIPR2, VLDLR, VN1R2, VPS11, VPS13B, VPS13C, VPS13D, VPS29, VPS41, VPS50, VSTM1, VWA3A, VWCE, VWDE, WAC, WASHC4, WASL, WDFY4, WDR11, WDR26, WDR3, WDR33, WEE2, WHAMM, WNK1, WNT11, WRN, WSCD2, XIRP2, YARS1, YEATS2, YTHDC2, ZBTB25, ZBTB45, ZC3H12A, ZC3H3, ZC3H6, ZC3H7A, ZCWPW2, ZDBF2, ZFP2, ZFP57, ZFP91, ZFR, ZFYVE16, ZFYVE21, ZFYVE9, ZIC4, ZMIZ1, ZMYND8, ZNF107, ZNF155, ZNF169, ZNF174, ZNF207, ZNF214, ZNF239, ZNF3, ZNF311, ZNF354A, ZNF358, ZNF407, ZNF43, ZNF460, ZNF461, ZNF501, ZNF532, ZNF587, ZNF599, ZNF606, ZNF662, ZNF667, ZNF69, ZNF717, ZNF726, ZNF76, ZNF774, ZNF789, ZNF80, ZNF808, ZNF831, ZNF860, ZNF91, ZNG1F, ZSWIM2, ZSWIM4, ZXDB, ZYG11A
Column: 41467_2022_29655_MOESM5_ESM.xlsx-M-R7-Unnamed_45
Caption: of AKT1 results in a more dramatic reversion of resistance in M-R cells (Fig. **3**)  Supplementary Dataset 3

Paper: PMC9019088 (part 5 of 14)
